Paper: PMC9062743
Source: Rummagene, which extracts columns of genes from supplementary tables. Genes are given as human symbols even where the study used another organism, and not in the table's order.

Column: mmc3.xlsx-VAT_DE_Size_Overlap-Table_S8_C_VAT_Differential_Expression_Analysis_Overlapping_genes
Genes (1431): AACS AADACL3 AAMP AAR2 AASS AATF ABCB11 ABCB4 ABCC11 ABCC3 ABCF2 ABCF3 ACACA ACAD8 ACAT2 ACER3 ACKR4 ACKR5 ACLY ACO2 ACP5 ACSF3 ACSS2 ACTL6A ACTMAP ACY1 ACY3 ADAM23 ADAMTS10 ADAMTS18 ADAMTSL4 ADCY3 ADGRF1 ADGRF3 ADGRG2 ADIPOR2 ADISSP ADORA1 ADSL AEBP1 AFF3 AFG3L2 AGT AHCY AHCYL2 AIFM1 AIMP1 AIMP2 AK2 AK5 AKR1B15 AKT1 ALCAM ALDH1A1 ALDH1L1 ALDH6A1 ALDOB ALG1 ALG10 ALG3 ALG5 ALKBH2 AMN AMPH ANAPC1 ANGPT1 ANGPTL5 ANGPTL8 ANKHD1 ANKRD53 ANKRD6 ANTXR1 AP3D1 AP3S1 AP4B1 AP5B1 APEH APEX1 APLNR APMAP APOC2 APOE APOL2 APOL4 APRT AQP1 AQP2 AR ARFGAP2 ARFGEF2 ARHGAP15 ARHGAP22 ARHGDIG ARHGEF16 ARID3A ARL15 ASB13 ASB9 ASH2L ASPA ASPDH ASPN ASS1 ATAD3A ATIC ATP1A3 ATP5F1A ATP5F1B ATP5MC3 ATP5MJ ATP5PB ATP6V0D2 ATP6V1C2 AZGP1 BAD BBOX1 BCAT2 BCKDHA BCKDHB BCL11A BCL2L12 BDH1 BGLAP BHLHE22 BHMT BLNK BPIFB1 BRI3BP BST1 BST2 BZW2 C13orf42 C16orf89 C1QBP C1QTNF3 C1QTNF4 C1orf198 C1orf54 C2CD2L C6 CA3 CA5B CAB39L CACNB1 CACNB4 CAD CALB1 CALCR CALCRL CALML4 CAMK1D CAMK4 CARD11 CARD16 CASP1 CASP10 CASP7 CBS CC2D1A CCDC102A CCDC170 CCDC194 CCDC3 CCDC74A CCDC74B CCDC80 CCDC81 CCDC88B CCL22 CCL24 CCL5 CCN2 CCN5 CCSER2 CCT7 CD109 CD1B CD1C CD247 CD300LB CD3E CD5 CD52 CD6 CD74 CD8A CD8B CD96 CD99 CDH16 CDO1 CDR2 CECR2 CENPV CERKL CES4A CFAP221 CFAP74 CGAS CHAMP1 CHCHD10 CHCHD7 CHERP CHIA CHIT1 CHKA CHRD CHRDL1 CHRNA1 CHRNA3 CHRNA5 CIAO1 CIITA CIMIP2B CISH CITED1 CLDN2 CLDN23 CLEC1A CLEC2D CLEC2L CLIC2 CLIC3 CLPTM1 CLPX CLRN3 CLSTN3 CLTB CLUH CNIH3 CNOT1 CNOT12 CNTN4 CNTN6 COA7 COASY COG8 COL16A1 COLEC11 COPS3 COQ8A CORT COX10 COX5A COX8A CPA3 CPED1 CPQ CPSF7 CPT1A CPT2 CPXM2 CRABP1 CRABP2 CRACD CRCT1 CREBL2 CRIP1 CRISP3 CRTAM CRTAP CRYAB CS CSKMT CSPG5 CST2 CSTF1 CSTF2T CTHRC1 CTSG CTSH CTSV CTSW CUX2 CXCL11 CXCL9 CYB5A CYC1 CYP1A2 CYP4F22 CYP51A1 CYSTM1 DARS2 DBNDD1 DBT DCAF13 DCLRE1B DCN DCSTAMP DCXR DDAH2 DDB1 DDX19A DDX28 DDX39B DDX49 DDX54 DECR1 DENND1B DESI2 DHCR24 DHODH DHRS1 DHRS11 DHTKD1 DHX37 DISC1 DKC1 DLAT DLG5 DLST DMRTA1 DNAAF5 DNAH9 DNAJA3 DNAJB4 DNAJC11 DNAJC25 DNAJC5B DNASE2B DNHD1 DOCK10 DOK1 DOK5 DOK6 DPH1 DPRX DPT DRG1 DTNBP1 DUSP4 DZIP1L EBP ECE2 ECHDC1 ECHS1 ECI1 ECM2 ECPAS ECRG4 EEF1B2 EEF2 EEF2KMT EEFSEC EEIG2 EFEMP2 EFTUD2 EHBP1 EHMT1 EI24 EIF1AX EIF2B5 EIF2S3 EIF3A EIF3B EIF3D EIF3K EIF4A1 EIF4EBP1 EIF4EBP3 EIF5A ELAC2 ELK1 ELOA ELOVL3 ELOVL6 ELP5 EMC1 EMG1 ENDOG ENO1 ENTPD1 EPB41L1 EPB41L2 EPDR1 EPHA6 EPHX3 EPRS1 ERAL1 ETNK2 ETV2 EVL EXOC6 EXOSC2 EXOSC5 EYA1 F2R FADS1 FAM107B FAM149A FAM167A FAM167B FAM180B FAM220A FAM3D FAM81A FARSA FARSB FASLG FASN FASTKD2 FASTKD4 FBH1 FBP1 FBXL18 FBXL7 FBXO34 FCER1A FCN2 FCRL6 FDFT1 FDPS FEN1 FEZ1 FGF1 FGF16 FGFRL1 FH FHL1 FHL2 FITM2 FKBP8 FKBP9 FLT3LG FMNL1 FNDC4 FOXP1 FOXRED1 FPGS FRMD1 FRMD8 FRZB FUS FXYD2 FZD10 FZD9 G6PD GABARAPL2 GABRG1 GALNT15 GALNT2 GALNT8 GAMT GANAB GART GAS2L2 GATM GBP3 GCAT GCDH GCHFR GCKR GCSH GEMIN5 GFM1 GFM2 GFUS GGCT GGT1 GIGYF2 GINS3 GLIS1 GLIS2 GLS GLUD2 GLUL GLYAT GLYATL1 GM2A GNA13 GNAI2 GNAL GNG11 GNG12 GNG2 GNL3L GNLY GOLIM4 GOLM2 GOT1 GPAT3 GPATCH4 GPC5 GPHN GPN3 GPNMB GPR155 GPR157 GPT GRB14 GREB1 GREM1 GRIN2C GRINA GRK3 GRPEL1 GRSF1 GRWD1 GSPT2 GSTA1 GSTA2 GTF2H3 GTF3C1 GTF3C2 GTPBP4 GYPC GYS1 GYS2 GZMK GZMM HADH HAO2 HCST HDHD5 HEATR1 HEBP1 HECTD1 HGF HIF3A HK2 HLA-DMB HLA-DOA HLA-DPA1 HLA-DPB1 HLA-DQA1 HLA-DRA HLA-DRB1 HLCS HMGCR HMGCS1 HNF4G HOMER3 HOXD10 HOXD3 HOXD8 HOXD9 HPDL HPGDS HPR HPS6 HROB HS3ST6 HSD11B1 HSD17B10 HSD17B12 HSD17B13 HSD3B1 HSPA4L HSPA6 HSPA9 HTR2B HTR7 HTRA1 HUWE1 IARS2 IBA57 ID4 IDH1 IDH3A IDH3B IDH3G IDO1 IDS IFRD2 IFT20 IGF1 IGSF1 IGSF21 IL15 IL17D IL17RA IL2RB IL34 IMMT IMP3 IMP4 IMPDH2 INSIG1 INSYN1 INTS5 INTS6L IP6K3 IPO4 IQSEC2 IRS1 ISLR ITGA4 ITGB1BP1 ITGB5 ITGBL1 ITIH2 ITIH5 ITK ITPA JAGN1 JAKMIP3 JAM2 JAZF1 JDP2 JHY JMJD4 KBTBD11 KCNJ5 KCNK3 KCNN3 KCTD16 KDM1A KDM4B KDM5C KDM6A KHSRP KIAA0930 KLHL6 KLK6 KLRB1 KLRC1 KLRK1 KNG1 KNOP1 KPNB1 KRT16 KRT78 KRT79 KRT86 KRTAP5-1 L2HGDH LAMA2 LAMB2 LARP1 LBHD2 LCMT2 LDAF1 LDHB LDHD LDLRAD4 LENG9 LEPR LETM1 LGALS4 LHCGR LIN7B LINC02798 LIPA LIPT2 LMO1 LMO7 LONP1 LONP2 LPCAT3 LPCAT4 LPIN1 LPO LPXN LRMDA LRP1B LRP2BP LRPPRC LRRC43 LRRC47 LRRC75A LRRC9 LRRFIP2 LRRN2 LRRTM4 LSP1 LSS LTBP2 LTBP3 LTF LURAP1L LYPD2 M1AP MAB21L3 MAB21L4 MACC1 MAIP1 MANEA MAOA MAP1LC3C MAP3K5 MAP4K1 MAPK11 MAPK12 MAPKAPK3 MAPKAPK5 MARCHF2 MARCKS MARS2 MAS1 MATK MAVS MAX MBNL2 MBTPS2 MCAT MCCC1 MCCC2 MCM3 MCM3AP MCU MDH2 MDN1 ME1 MEAF6 METAP1D METAP2 METTL13 MFAP4 MFSD6L MGP MIA3 MICB MID1 MID1IP1 MIEF1 MIER1 MIOX MIPEP MISP MISP3 MIX23 MLKL MLST8 MLX MLXIPL MLYCD MMAB MME MMP12 MMP16 MMP28 MMRN1 MMUT MOCOS MOCS1 MOCS3 MOGAT1 MOGAT2 MOV10L1 MOXD1 MPC1 MPC2 MPST MPZL3 MRC2 MRM3 MRPL10 MRPL12 MRPL15 MRPL2 MRPL3 MRPL30 MRPL35 MRPL37 MRPL38 MRPL39 MRPL4 MRPL44 MRPL46 MRPL58 MRPS12 MRPS15 MRPS16 MRPS17 MRPS18A MRPS18B MRPS2 MRPS22 MRPS23 MRPS25 MRPS27 MRPS30 MRPS35 MRPS5 MRPS7 MRPS9 MRTO4 MS4A14 MS4A6E MSRB1 MSRB3 MTFMT MTFP1 MTG1 MTHFS MTMR4 MTOR MTREX MXRA7 MXRA8 MYBBP1A NALCN NANOS3 NANP NAPRT NAT10 NAV2 NCCRP1 NCEH1 NCK2 NCKAP5 NCKAP5L NDC1 NDRG4 NDUFA10 NDUFA9 NDUFAB1 NDUFAF2 NDUFB9 NDUFS1 NDUFS2 NDUFS3 NECAB2 NEFL NEK7 NFASC NIFK NIT2 NKG7 NLE1 NME1 NMUR1 NOA1 NOB1 NOC2L NOL6 NOL9 NOP14 NOP16 NOP56 NOP9 NOPCHAP1 NPM1 NPR3 NPY NPY5R NR3C1 NRBF2 NRDC NREP NSDHL NT5C1B NTAN1 NTN4 NTSR2 NUCLEOLIN NUDT16 NUDT16L1 NUDT19 NUP133 NUP160 NUP188 NUP205 NUP88 NXPH4 OAZ3 OLFM2 OLFM4 OPLAH OPRD1 OPRK1 ORM1 ORM2 OSBPL10 OXSM P2RX6 P4HA2 PA2G4 PABPC4 PABPC4L PACS1 PADI1 PAH PAICS PAK1IP1 PAM PAM16 PANK3 PAQR5 PARP1 PAXIP1 PBX3 PC PCBP4 PCCA PCCB PCDHGA11 PCDHGB4 PCDHGB5 PCDHGB6 PCED1B PCGF2 PCK1 PCK2 PCYT2 PDCD11 PDCD2 PDE4DIP PDE6G PDE7A PDE9A PDF PDHA1 PDHB PDHX PDIA2 PDLIM2 PDP2 PDSS1 PDZK1 PEA15 PEAK1 PENK PES1 PEX26 PFAS PGAM5 PGP PHACTR3 PHB1 PHB2 PHLDA2 PI16 PIEZO1 PIGM PIGN PIGO PIGW PIK3R4 PIK3R6 PIP PIP4P2 PIPOX PKD1L1 PKD2 PKIB PLA2G4C PLA2G7 PLA2R1 PLAC9 PLAGL2 PLCH2 PLCXD1 PLD4 PLEK2 PLEKHG5 PLEKHH1 PLEKHJ1 PLG PLIN5 PLPP3 PLPP6 PLPPR4 PMAIP1 PMM1 PMPCA PMPCB PNCK PNKD PNPLA3 POLD2 POLDIP2 POLE POLR1A POLR1B POLR1C POLR1E POLR2B POLR3B POLR3D POLR3K POM121 POMT1 POMT2 POP1 POPDC3 PPAN PPARA PPARGC1B PPIC PPIF PPM1G PPM1M PPP1R36 PPP2R2C PPP2R5B PPP2R5C PPP5C PPP6R2 PRAME PRDX6 PREP PRKACB PRKCQ PRKDC PRMT1 PRMT2 PRMT5 PRMT6 PRND PRPF19 PRPF8 PRRC2A PRRT1 PRSS22 PRSS23 PSCA PSMA7 PSMB7 PSMD3 PSMD5 PTCD3 PTGDS PTGES2 PTPN21 PTPN22 PTPN3 PTPN7 PTPRG PTRH2 PUDP PUS1 PXMP2 PYCR2 PYCR3 PYHIN1 QARS1 QPCTL RAB23 RAB30 RAB3C RAB4A RABEP2 RABGAP1L RAC3 RAE1 RASA4 RASA4B RASSF3 RASSF5 RAVER1 RBM12 RBM28 RBMXL1 RCBTB2 RCL1 RCN3 REEP6 RERG RETREG1 RFPL2 RFT1 RGMB RGN RGR RGS10 RGS11 RHCG RHOBTB1 RHOXF1 RIOX1 RMDN3 RNASEH1 RNF157 RNF166 RNF175 RNF208 ROS1 RPA1 RPAP1 RPL23 RPL36A RPL37A RPL39 RPL6 RPL7L1 RPLP0 RPLP2 RPP25L RPP40 RPS17 RPS2 RPUSD2 RPUSD4 RRAGA RRAS RRP1 RRP1B RRP9 RRS1 RSL1D1 RTCB RTKN2 RTN4R RUSC1 RXRA S100A1 S100A7 SAMD11 SAP25 SBK2 SC5D SCARB1 SCGB1A1 SCIN SCN4B SCO1 SCPEP1 SDHA SDHB SEC23B SEC24C SELENOW SEMA3C SEMA4B SEMA5B SEPTIN6 SEPTIN7 SEPTIN8 SERBP1 SERF2 SERPINB6 SERPINC1 SETD6 SEZ6 SF3B3 SFRP1 SFRP2 SFRP4 SFT2D1 SFXN2 SGSM2 SH2D1B SH2D2A SH3BGRL SH3RF2 SHISAL2B SHMT1 SIDT1 SIGMAR1 SLAMF7 SLAMF9 SLC12A1 SLC16A2 SLC16A7 SLC19A1 SLC22A12 SLC25A1 SLC25A10 SLC25A15 SLC25A22 SLC25A3 SLC25A5 SLC25A6 SLC26A11 SLC26A7 SLC27A2 SLC27A6 SLC29A2 SLC2A4 SLC2A5 SLC2A6 SLC38A4 SLC44A4 SLC46A3 SLC4A8 SLC5A12 SLC5A6 SLC67A2 SLC6A1 SLC6A19 SLC6A8 SLC7A4 SLC7A6 SLC9A7 SLIRP SLIT3 SMARCA2 SMARCD2 SMC1A SMG8 SMIM3 SMIM30 SMOC1 SMOC2 SNAI2 SNAP47 SNAP91 SNCG SND1 SNPH SNRNP200 SNRPD1 SNRPE SOCS1 SON SOST SOX9 SP140 SPARC SPATA31H1 SPIN1 SPIN2B SPINT1 SPN SPP1 SPRR2A SPRR2D SPRYD4 SPTSSA SPX SRCAP SRCIN1 SREBF1 SRGAP2C SRPRA SSBP1 SSC5D SSPN SSRP1 ST14 ST7 STAT5A STBD1 STK32C STK39 STMN2 STOML2 STOX1 STX7 SULF1 SULT1A2 SULT4A1 SUPT16H SUPV3L1 SURF4 SYNPO SYTL2 TADA2B TAF6L TAGAP TALDO1 TAPBP TAPBPL TARS2 TASL TBATA TBC1D14 TBCA TBL3 TCEA2 TCF7L1 TCTN1 TDRKH TECR TEDC1 TENT4B TESPA1 TEX26 TFEB TGFBR3 TGS1 THY1 TIFAB TIGIT TIMM13 TIMM21 TIMM50 TIMM8A TIMP2 TIRAP TJP2 TJP3 TLCD1 TLCD4 TLE2 TLE5 TLK1 TM4SF19 TM7SF2 TMEFF1 TMEFF2 TMEM119 TMEM120A TMEM130 TMEM139 TMEM145 TMEM164 TMEM177 TMEM178A TMEM178B TMEM186 TMEM192 TMEM196 TMEM200C TMEM201 TMEM209 TMEM219 TMEM239 TMEM52 TMEM52B TMEM54 TMEM97 TMPRSS13 TMPRSS5 TMSB15B TMT1B TMTC4 TMX2 TNFRSF18 TNFRSF25 TNFSF12 TNMD TOMM22 TOMM40 TOMM70 TPGS2 TPPP3 TRAP1 TRAPPC4 TREM2 TRH TRIM29 TRIM35 TRIM55 TRMT10C TRMT44 TRMT5 TRMT9B TRPC4AP TRPM4 TRUB2 TSEN2 TSFM TSHZ1 TSHZ2 TSHZ3 TSR1 TTC36 TTC38 TTC39A TTI1 TTLL12 TTLL9 TTPAL TUBG1 TUBG2 TUBGCP5 TUFM TWIST1 TWNK TXLNB TXLNG UBE2D4 UBE2E2 UBE2H UBE2Q2 UBE4B UBIAD1 UBL3 UBL4B UBTD2 UCHL1 UCP1 UFSP1 UMOD UMPS UPK1A UQCRC1 UQCRC2 UQCRFS1 UQCRH URAD URB1 URB2 USP10 UTP14A UTP20 UTP23 UTP3 VAMP4 VARS1 VAT1 VDAC2 VEGFC VIP VIRMA VLDLR VMO1 VPS25 VSIG10L VWA5B1 WDR12 WDR24 WDR3 WDR36 WDR4 WDR46 WDR5 WDR55 WDR74 WDR75 WDR77 WIPF1 WNT10A WNT3 XCL1 XPO5 XRCC5 XRN2 YLPM1 ZAP70 ZBTB4 ZBTB42 ZC3H3 ZDHHC9 ZFAND2B ZG16B ZMYND15 ZNF195 ZNF358 ZNF440 ZNF485 ZNF541 ZNF664 ZNF683 ZNF749 ZNF80 ZNF883 ZSCAN18 ZXDC

Column: mmc3.xlsx-VAT_DE_Size_Overlap-Unnamed_11
Genes (1444): AACS AADACL3 AAMP AAR2 AASS AATF ABCB11 ABCB4 ABCC11 ABCC3 ABCF2 ABCF3 ACACA ACAD8 ACAT2 ACER3 ACKR4 ACKR5 ACLY ACO2 ACP5 ACSF3 ACSS2 ACTL10 ACTL6A ACTMAP ACY1 ACY3 ADAM23 ADAMTS10 ADAMTS18 ADAMTSL4 ADCY3 ADGRF1 ADGRF3 ADGRG2 ADIPOR2 ADISSP ADORA1 ADSL AEBP1 AFF3 AFG3L2 AGT AHCY AHCYL2 AIFM1 AIMP1 AIMP2 AK2 AK5 AKR1B15 AKT1 ALCAM ALDH1A1 ALDH1L1 ALDH6A1 ALDOB ALG1 ALG10 ALG3 ALG5 ALKBH2 AMN AMPH ANAPC1 ANGPT1 ANGPTL5 ANGPTL8 ANKHD1 ANKRD53 ANKRD6 ANTXR1 AP3D1 AP3S1 AP4B1 AP5B1 APEH APEX1 APLNR APMAP APOC2 APOE APOL2 APOL4 APRT AQP1 AQP2 AR ARFGAP2 ARFGEF2 ARHGAP15 ARHGAP22 ARHGDIG ARHGEF16 ARID3A ARL15 ASB13 ASB9 ASH2L ASPA ASPDH ASPN ASS1 ATAD3A ATIC ATP1A3 ATP5F1A ATP5F1B ATP5MC3 ATP5MJ ATP5PB ATP6V0D2 ATP6V1C2 AZGP1 BAD BBOX1 BCAT2 BCKDHA BCKDHB BCL11A BCL2L12 BDH1 BGLAP BHLHE22 BHMT BLNK BPIFB1 BRI3BP BST1 BST2 BZW2 C13orf42 C16orf89 C1QBP C1QTNF3 C1QTNF4 C1orf198 C1orf54 C2CD2L C6 CA3 CA5B CAB39L CACNB1 CACNB4 CAD CALB1 CALCR CALCRL CALML4 CAMK1D CAMK4 CARD11 CARD16 CASP1 CASP10 CASP7 CBS CC2D1A CCDC102A CCDC170 CCDC194 CCDC3 CCDC74A CCDC74B CCDC80 CCDC81 CCDC88B CCL22 CCL24 CCL5 CCN2 CCN5 CCSER2 CCT7 CD109 CD1B CD1C CD247 CD300LB CD3E CD5 CD52 CD6 CD74 CD8A CD8B CD96 CD99 CDH16 CDO1 CDR2 CECR2 CENPV CERKL CES4A CFAP221 CFAP74 CGAS CHAMP1 CHCHD10 CHCHD7 CHERP CHIA CHIT1 CHKA CHRD CHRDL1 CHRNA1 CHRNA3 CHRNA5 CIAO1 CIITA CIMIP2B CISH CITED1 CLDN2 CLDN23 CLEC1A CLEC2D CLEC2L CLIC2 CLIC3 CLPTM1 CLPX CLRN3 CLSTN3 CLTB CLUH CNIH3 CNOT1 CNOT12 CNTN4 CNTN6 COA7 COASY COG8 COL16A1 COLEC11 COPS3 COQ8A CORT COX10 COX5A COX8A CPA3 CPED1 CPQ CPSF7 CPT1A CPT2 CPXM2 CRABP1 CRABP2 CRACD CRCT1 CREBL2 CRIP1 CRISP3 CRTAM CRTAP CRYAB CS CSKMT CSPG5 CST2 CSTF1 CSTF2T CTHRC1 CTSG CTSH CTSV CTSW CUX2 CXCL11 CXCL9 CYB5A CYC1 CYP1A2 CYP4F22 CYP51A1 CYSTM1 DARS2 DBNDD1 DBT DCAF13 DCLRE1B DCN DCSTAMP DCXR DDAH2 DDB1 DDX19A DDX28 DDX39B DDX49 DDX54 DECR1 DENND1B DESI2 DHCR24 DHODH DHRS1 DHRS11 DHTKD1 DHX37 DISC1 DKC1 DLAT DLG5 DLST DMRTA1 DNAAF5 DNAH9 DNAJA3 DNAJB4 DNAJC11 DNAJC25 DNAJC5B DNASE2B DNHD1 DOCK10 DOK1 DOK5 DOK6 DPH1 DPRX DPT DRG1 DTNBP1 DUSP4 DZIP1L EBP ECE2 ECHDC1 ECHS1 ECI1 ECM2 ECPAS ECRG4 EEF1B2 EEF2 EEF2KMT EEFSEC EEIG2 EFEMP2 EFTUD2 EHBP1 EHMT1 EI24 EIF1AX EIF2B5 EIF2S3 EIF3A EIF3B EIF3D EIF3K EIF4A1 EIF4EBP1 EIF4EBP3 EIF5A ELAC2 ELK1 ELOA ELOVL3 ELOVL6 ELP5 EMC1 EMG1 ENDOG ENO1 ENTPD1 EPB41L1 EPB41L2 EPDR1 EPHA6 EPHX3 EPRS1 ERAL1 ETNK2 ETV2 EVL EXOC6 EXOSC2 EXOSC5 EYA1 F2R FADS1 FAM107B FAM149A FAM167A FAM167B FAM180B FAM220A FAM3D FAM81A FARSA FARSB FASLG FASN FASTKD2 FASTKD4 FBH1 FBP1 FBXL18 FBXL7 FBXO34 FCER1A FCN2 FCRL6 FDFT1 FDPS FEN1 FEZ1 FGF1 FGF16 FGFRL1 FH FHL1 FHL2 FITM2 FKBP8 FKBP9 FLT3LG FMNL1 FNDC4 FOXP1 FOXRED1 FPGS FRMD1 FRMD8 FRZB FUS FXYD2 FZD10 FZD9 G6PD GABARAPL2 GABRG1 GALNT15 GALNT2 GALNT8 GAMT GANAB GART GAS2L2 GATM GBP3 GCAT GCDH GCHFR GCKR GCSH GEMIN5 GFM1 GFM2 GFUS GGCT GGT1 GIGYF2 GINS3 GLIS1 GLIS2 GLS GLUD2 GLUL GLYAT GLYATL1 GM2A GNA13 GNAI2 GNAL GNG11 GNG12 GNG2 GNL3L GNLY GOLIM4 GOLM2 GOT1 GPAT3 GPATCH4 GPC5 GPHN GPN3 GPNMB GPR155 GPR157 GPT GRB14 GREB1 GREM1 GRIN2C GRINA GRK3 GRPEL1 GRSF1 GRWD1 GSPT2 GSTA1 GSTA2 GTF2H3 GTF3C1 GTF3C2 GTPBP4 GYPC GYS1 GYS2 GZMK GZMM HADH HAO2 HCST HDHD5 HEATR1 HEBP1 HECTD1 HGF HIF3A HK2 HLA-DMB HLA-DOA HLA-DPA1 HLA-DPB1 HLA-DQA1 HLA-DRA HLA-DRB1 HLCS HMGCR HMGCS1 HNF4G HOMER3 HOMEZ HOXD10 HOXD3 HOXD8 HOXD9 HPDL HPGDS HPR HPS6 HROB HS3ST6 HSD11B1 HSD17B10 HSD17B12 HSD17B13 HSD3B1 HSPA4L HSPA6 HSPA9 HTR2B HTR7 HTRA1 HUWE1 IARS2 IBA57 ID4 IDH1 IDH3A IDH3B IDH3G IDO1 IDS IFRD2 IFT20 IGF1 IGSF1 IGSF21 IL15 IL17D IL17RA IL2RB IL34 IMMT IMP3 IMP4 IMPDH2 INSIG1 INSYN1 INTS5 INTS6L IP6K3 IPO4 IQSEC2 IRS1 ISLR ITGA4 ITGB1BP1 ITGB5 ITGBL1 ITIH2 ITIH5 ITK ITPA JAGN1 JAKMIP3 JAM2 JAZF1 JDP2 JHY JMJD4 KBTBD11 KCNJ5 KCNK3 KCNN3 KCTD16 KDM1A KDM4B KDM5C KDM6A KHSRP KIAA0930 KLHL6 KLK6 KLRB1 KLRC1 KLRK1 KNG1 KNOP1 KPNB1 KRT16 KRT78 KRT79 KRT86 KRTAP5-1 L2HGDH LAMA2 LAMB2 LARP1 LBHD2 LCMT2 LDAF1 LDHB LDHD LDLRAD4 LENG9 LEPR LETM1 LGALS4 LHCGR LIN7B LINC02798 LIPA LIPT2 LMO1 LMO7 LONP1 LONP2 LPCAT3 LPCAT4 LPIN1 LPO LPXN LRMDA LRP1B LRP2BP LRPPRC LRRC43 LRRC47 LRRC75A LRRC9 LRRFIP2 LRRN2 LRRTM4 LSP1 LSS LTBP2 LTBP3 LTF LURAP1L LYPD2 M1AP MAB21L3 MAB21L4 MACC1 MAIP1 MANEA MAOA MAP1LC3C MAP3K5 MAP4K1 MAPK11 MAPK12 MAPKAPK3 MAPKAPK5 MARCHF2 MARCKS MARS2 MAS1 MATK MAVS MAX MBNL2 MBTPS2 MCAT MCCC1 MCCC2 MCM3 MCM3AP MCU MDH2 MDN1 ME1 MEAF6 METAP1D METAP2 METTL13 MFAP4 MFSD6L MGP MIA3 MICB MID1 MID1IP1 MIEF1 MIER1 MIOX MIPEP MISP MISP3 MIX23 MLKL MLST8 MLX MLXIPL MLYCD MMAB MME MMP12 MMP16 MMP28 MMRN1 MMUT MOCOS MOCS1 MOCS3 MOGAT1 MOGAT2 MOV10L1 MOXD1 MPC1 MPC2 MPST MPZL3 MRC2 MRM3 MRPL10 MRPL12 MRPL15 MRPL2 MRPL3 MRPL30 MRPL35 MRPL37 MRPL38 MRPL39 MRPL4 MRPL44 MRPL46 MRPL58 MRPS12 MRPS15 MRPS16 MRPS17 MRPS18A MRPS18B MRPS2 MRPS22 MRPS23 MRPS25 MRPS27 MRPS30 MRPS35 MRPS5 MRPS7 MRPS9 MRTO4 MS4A14 MS4A6E MSRB1 MSRB3 MT-ATP6 MT-ATP8 MT-CO1 MT-CO2 MT-CO3 MT-CYB MT-ND1 MT-ND4 MT-ND4L MT-ND5 MTFMT MTFP1 MTG1 MTHFS MTMR4 MTOR MTREX MXRA7 MXRA8 MYBBP1A NALCN NANOS3 NANP NAPRT NAT10 NAV2 NBL1 NCCRP1 NCEH1 NCK2 NCKAP5 NCKAP5L NCOR2 NDC1 NDRG4 NDUFA10 NDUFA9 NDUFAB1 NDUFAF2 NDUFB9 NDUFS1 NDUFS2 NDUFS3 NECAB2 NEFL NEK7 NFASC NIFK NIT2 NKG7 NLE1 NME1 NMUR1 NOA1 NOB1 NOC2L NOL6 NOL9 NOP14 NOP16 NOP56 NOP9 NOPCHAP1 NPM1 NPR3 NPY NPY5R NR3C1 NRBF2 NRDC NREP NSDHL NT5C1B NTAN1 NTN4 NTSR2 NUCLEOLIN NUDT16 NUDT16L1 NUDT19 NUP133 NUP160 NUP188 NUP205 NUP88 NXPH4 OAZ3 OLFM2 OLFM4 OPLAH OPRD1 OPRK1 ORM1 ORM2 OSBPL10 OXSM P2RX6 P4HA2 PA2G4 PABPC4 PABPC4L PACS1 PADI1 PAH PAICS PAK1IP1 PAM PAM16 PANK3 PAQR5 PARP1 PAXIP1 PBX3 PC PCBP4 PCCA PCCB PCDHGA11 PCDHGB4 PCDHGB5 PCDHGB6 PCED1B PCGF2 PCK1 PCK2 PCYT2 PDCD11 PDCD2 PDE4DIP PDE6G PDE7A PDE9A PDF PDHA1 PDHB PDHX PDIA2 PDLIM2 PDP2 PDSS1 PDZK1 PEA15 PEAK1 PENK PES1 PEX26 PFAS PGAM5 PGP PHACTR3 PHB1 PHB2 PHLDA2 PI16 PIEZO1 PIGM PIGN PIGO PIGW PIK3R4 PIK3R6 PIP PIP4P2 PIPOX PKD1L1 PKD2 PKIB PLA2G4C PLA2G7 PLA2R1 PLAC9 PLAGL2 PLCH2 PLCXD1 PLD4 PLEK2 PLEKHG5 PLEKHH1 PLEKHJ1 PLG PLIN5 PLPP3 PLPP6 PLPPR4 PMAIP1 PMM1 PMPCA PMPCB PNCK PNKD PNPLA3 POLD2 POLDIP2 POLE POLR1A POLR1B POLR1C POLR1E POLR2B POLR3B POLR3D POLR3K POM121 POMT1 POMT2 POP1 POPDC3 PPAN PPARA PPARGC1B PPIC PPIF PPM1G PPM1M PPP1R36 PPP2R2C PPP2R5B PPP2R5C PPP5C PPP6R2 PRAME PRDX6 PREP PRKACB PRKCQ PRKDC PRMT1 PRMT2 PRMT5 PRMT6 PRND PRPF19 PRPF8 PRRC2A PRRT1 PRSS22 PRSS23 PSCA PSMA7 PSMB7 PSMD3 PSMD5 PTCD3 PTGDS PTGES2 PTPN21 PTPN22 PTPN3 PTPN7 PTPRG PTRH2 PUDP PUS1 PXMP2 PYCR2 PYCR3 PYHIN1 QARS1 QPCTL RAB23 RAB30 RAB3C RAB4A RABEP2 RABGAP1L RAC3 RAE1 RASA4 RASA4B RASSF3 RASSF5 RAVER1 RBM12 RBM28 RBMXL1 RCBTB2 RCL1 RCN3 REEP6 RERG RETREG1 RFPL2 RFT1 RGMB RGN RGR RGS10 RGS11 RHCG RHOBTB1 RHOXF1 RIOX1 RMDN3 RNASEH1 RNF157 RNF166 RNF175 RNF208 ROS1 RPA1 RPAP1 RPL23 RPL36A RPL37A RPL39 RPL6 RPL7L1 RPLP0 RPLP2 RPP25L RPP40 RPS17 RPS2 RPUSD2 RPUSD4 RRAGA RRAS RRP1 RRP1B RRP9 RRS1 RSL1D1 RTCB RTKN2 RTN4R RUSC1 RXRA S100A1 S100A7 SAMD11 SAP25 SBK2 SC5D SCARB1 SCGB1A1 SCIN SCN4B SCO1 SCPEP1 SDHA SDHB SEC23B SEC24C SELENOW SEMA3C SEMA4B SEMA5B SEPTIN6 SEPTIN7 SEPTIN8 SERBP1 SERF2 SERPINB6 SERPINC1 SETD6 SEZ6 SF3B3 SFRP1 SFRP2 SFRP4 SFT2D1 SFXN2 SGSM2 SH2D1B SH2D2A SH3BGRL SH3RF2 SHISAL2B SHMT1 SIDT1 SIGMAR1 SLAMF7 SLAMF9 SLC12A1 SLC16A2 SLC16A7 SLC19A1 SLC22A12 SLC25A1 SLC25A10 SLC25A15 SLC25A22 SLC25A3 SLC25A5 SLC25A6 SLC26A11 SLC26A7 SLC27A2 SLC27A6 SLC29A2 SLC2A4 SLC2A5 SLC2A6 SLC38A4 SLC44A4 SLC46A3 SLC4A8 SLC5A12 SLC5A6 SLC67A2 SLC6A1 SLC6A19 SLC6A8 SLC7A4 SLC7A6 SLC9A7 SLIRP SLIT3 SMARCA2 SMARCD2 SMC1A SMG8 SMIM3 SMIM30 SMOC1 SMOC2 SNAI2 SNAP47 SNAP91 SNCG SND1 SNPH SNRNP200 SNRPD1 SNRPE SOCS1 SON SOST SOX9 SP140 SPARC SPATA31H1 SPIN1 SPIN2B SPINT1 SPN SPP1 SPRR2A SPRR2D SPRYD4 SPTSSA SPX SRCAP SRCIN1 SREBF1 SRGAP2C SRPRA SSBP1 SSC5D SSPN SSRP1 ST14 ST7 STAT5A STBD1 STK32C STK39 STMN2 STOML2 STOX1 STX7 SULF1 SULT1A2 SULT4A1 SUPT16H SUPV3L1 SURF4 SYNPO SYTL2 TADA2B TAF6L TAGAP TALDO1 TAPBP TAPBPL TARS2 TASL TBATA TBC1D14 TBCA TBL3 TCEA2 TCF7L1 TCTN1 TDRKH TECR TEDC1 TENT4B TESPA1 TEX26 TFEB TGFBR3 TGS1 THY1 TIFAB TIGIT TIMM13 TIMM21 TIMM50 TIMM8A TIMP2 TIRAP TJP2 TJP3 TLCD1 TLCD4 TLE2 TLE5 TLK1 TM4SF19 TM7SF2 TMEFF1 TMEFF2 TMEM119 TMEM120A TMEM130 TMEM139 TMEM145 TMEM164 TMEM177 TMEM178A TMEM178B TMEM186 TMEM192 TMEM196 TMEM200C TMEM201 TMEM209 TMEM219 TMEM239 TMEM52 TMEM52B TMEM54 TMEM97 TMPRSS13 TMPRSS5 TMSB15B TMT1B TMTC4 TMX2 TNFRSF18 TNFRSF25 TNFSF12 TNMD TOMM22 TOMM40 TOMM70 TPGS2 TPPP3 TRAP1 TRAPPC4 TREM2 TRH TRIM29 TRIM35 TRIM55 TRMT10C TRMT44 TRMT5 TRMT9B TRPC4AP TRPM4 TRUB2 TSEN2 TSFM TSHZ1 TSHZ2 TSHZ3 TSR1 TTC36 TTC38 TTC39A TTI1 TTLL12 TTLL9 TTPAL TUBG1 TUBG2 TUBGCP5 TUFM TWIST1 TWNK TXLNB TXLNG UBE2D4 UBE2E2 UBE2H UBE2Q2 UBE4B UBIAD1 UBL3 UBL4B UBTD2 UCHL1 UCP1 UFSP1 UMOD UMPS UPK1A UQCRC1 UQCRC2 UQCRFS1 UQCRH URAD URB1 URB2 USP10 UTP14A UTP20 UTP23 UTP3 VAMP4 VARS1 VAT1 VDAC2 VEGFC VIP VIRMA VLDLR VMO1 VPS25 VSIG10L VWA5B1 WDR12 WDR24 WDR3 WDR36 WDR4 WDR46 WDR5 WDR55 WDR74 WDR75 WDR77 WIPF1 WNT10A WNT3 XCL1 XPO5 XRCC5 XRN2 YLPM1 ZAP70 ZBTB4 ZBTB42 ZC3H3 ZDHHC9 ZFAND2B ZG16B ZMYND15 ZNF195 ZNF358 ZNF440 ZNF485 ZNF541 ZNF664 ZNF683 ZNF749 ZNF80 ZSCAN18 ZXDC
